Paper: PMC9301322
Gene lists read by software from the paper's tables and supplementary files (Rummagene). Names were converted to human gene symbols, whatever the organism studied; row order is not kept.

Column: fmed-09-879902.nxml--Unnamed_1
Caption: studies focusing on the links between DNMT, MBP, and TET proteins with NP in **Table 1**  Roles of DNMT, MBD, and TET proteins in neuropathic pain (NP) in rodent modelsDNMT3aDNMT1DNMT3bMBD1MECP2MECP2 and MBD2TET3TET1
Genes (5): DNMT1, MBD1, MECP2, TET1, TET3
